Paper: PMC5215919
Gene lists read by software from the paper's tables and supplementary files (Rummagene). Names were converted to human gene symbols, whatever the organism studied; row order is not kept.

Column: NIHMS777799-supplement-19.xlsx-Genotypes-Gene
Caption: SNP genotyping to refine variant calling in our next generation sequencing data (for example, **Supplementary Table 5**)
Genes (7): GAS2L2 ITPR2 LTB4R2 MAST2 MYO3A PHF21A SYNGR1

Column: NIHMS777799-supplement-18.xlsx-WNV_recessive-Gene
Caption: the predicted impact of the coding variant on protein function (Supplementary Tables 3 and **4**)
Genes (948): A2ML1 AASS ABCA13 ABCA4 ABCA8 ABCB5 ABCC11 ABCC3 ABHD12B ABLIM3 ACAD10 ACADL ACIN1 ACOX3 ACTR5 ADAD2 ADAM22 ADAMTS12 ADAMTS16 ADAMTS2 ADAMTS20 ADGB ADGRA1 ADGRF3 ADGRV1 ADORA3 ADRA1A AFAP1L1 AFF1 AFF3 AFG2A AGBL1 AGBL2 AGL AHNAK2 AKAP11 AKAP12 AKAP13 AKAP6 AKNAD1 ALG2 ALPK1 ALPK2 ANGPTL5 ANK1 ANK3 ANKRD16 ANKRD44 ANKRD53 ANKRD55 ANKS3 ANKZF1 AP1G2 AP5Z1 APOA4 APOB APOH ARFGAP1 ARHGAP19 ARHGEF10 ARHGEF17 ARHGEF19 ARHGEF37 ARL11 ARL13B ARNT ASAH1 ASPHD1 ASPM ATG2B ATG4B ATP10B ATP10D ATP2B2 ATP8B4 ATR ATRN AUP1 B4GALT5 BCL9L BEST2 BEST3 BICRAL BIRC2 BIRC6 BLK BLTP1 BLTP2 BMP1 BNC1 BPI BRCA1 BRCA2 BRD10 BRD2 BRPF3 BSPRY BTD BTN2A2 C10orf71 C12orf43 C18orf63 C2CD3 C5AR2 C6 C6orf118 C8A C8B C8orf34 C8orf48 C9orf43 CABIN1 CACHD1 CACNA1D CACNA1H CACNA1S CAND2 CARD8 CASP10 CASP5 CATSPER4 CBX4 CCDC125 CCDC141 CCDC170 CCDC175 CCDC186 CCDC191 CCDC50 CCDC62 CCDC66 CCL27 CCSER1 CD36 CDH26 CDHR2 CDHR3 CDK5RAP2 CELSR2 CELSR3 CENPF CENPQ CENPT CEP104 CEP128 CEP162 CEP295 CEP43 CEP85L CERK CETP CFAP100 CFAP251 CFAP46 CFAP74 CHAT CHD6 CHD7 CHGB CHL1 CHMP4C CHRNA10 CIROZ CLCA2 CLCN2 CLHC1 CLIC5 CLNK CLOCK CLTCL1 CLYBL CMYA5 CNBD2 CNGA4 CNGB1 CNOT1 CNOT12 CNTNAP2 CNTRL COG4 COL11A2 COL15A1 COL18A1 COL28A1 COL4A3 COL4A4 COL5A2 COL6A1 COL6A2 COL6A3 COL7A1 CPA5 CPLANE1 CPNE1 CPT1A CRB1 CRISPLD2 CSF1 CSF3R CUL7 CUL9 CWH43 CXCR1 CYFIP1 CYLC2 DAAM2 DAGLB DCAF4 DCHS1 DCHS2 DCP1B DCSTAMP DDX59 DDX60L DEFA4 DEFB119 DEPDC5 DGKI DGLUCY DHX35 DHX37 DHX57 DHX58 DIAPH3 DIP2C DIS3L DLC1 DLG1 DLG5 DLGAP1 DLGAP2 DLX6 DMTN DMWD DMXL1 DNAAF1 DNAAF4 DNAAF8 DNAH1 DNAH10 DNAH14 DNAH17 DNAH5 DNAH6 DNAH7 DNAH8 DNAH9 DNAJC13 DOCK4 DOCK6 DOP1B DSG1 DSG3 DSG4 DUOX2 DUOXA2 DUS4L DYNC2H1 DYTN ECE1 ECM2 EDARADD EEA1 EFCAB5 EFCAB6 EFHC1 EGFLAM EIF4G1 EIF4G3 ELF1 ELP1 EMC1 ENPP5 EP400 EPB41 EPB41L3 EPC1 EPG5 EPHB6 ERCC6L2 ETV3L EVA1A EVC EXD3 EXPH5 F5 FAM111A FAM114A2 FAM149A FAM187A FAM194C FANCM FANK1 FARSA FAT2 FAT3 FAT4 FBF1 FBLN1 FBN3 FBXO34 FCHSD1 FCRL3 FGD6 FGL1 FHAD1 FHOD3 FLG2 FMN1 FN1 FNDC1 FOCAD FRMPD1 FSD1L GAB4 GALT GANAB GARRE1 GAS2L2 GCFC2 GCM2 GCSAML GDF2 GEMIN4 GEN1 GFRAL GGA3 GGT6 GHR GJA10 GJA9 GJB4 GLI3 GMIP GOLGB1 GPC6 GPR108 GPR151 GPR35 GPRC5D GPRC6A GPRIN2 GPRIN3 GPSM2 GRAMD2A GRHL3 GRIN2A GRIN3B GRK4 GSDMC GYS1 HABP2 HDHD5 HEATR1 HEATR4 HEATR5A HELB HELQ HERC1 HFE HHIPL2 HIVEP1 HK3 HLA-DMB HLA-DPA1 HLA-DPB1 HMMR HOOK1 HOXB1 HPGDS HRC HS3ST6 HS6ST3 HSPA4 HTT IFI16 IFT54 IGF2R IGFN1 IGSF10 IGSF22 IL4R IL6 INO80D IQCN ISX ITGAD ITGB5 ITIH2 ITIH3 ITPR2 JAG1 KALRN KANK4 KATNIP KCNH3 KCNQ5 KCNV2 KDM3B KIAA0319 KIAA1614 KIF16B KIF20B KIF21A KIFC1 KIFC2 KLB KLC1 KLF11 KLK3 KMT2E KNG1 KRABD3 KRT25 KRT77 KRTAP29-1 KTI12 KYAT1 KYAT3 L3HYPDH LAMA2 LAMA3 LAMB2 LENG8 LFNG LGALS3 LGR4 LMAN1 LMNTD2 LONP1 LOXHD1 LPIN2 LPIN3 LRCH1 LRIT3 LRP1B LRP2 LRP5 LRPAP1 LRRC19 LRRC31 LRRIQ1 LRRIQ3 LRRK1 LRRK2 LTA LTB4R2 LTBP3 LTBR LY75-CD302 MAMDC4 MAN1C1 MAN2C1 MAP10 MAP1A MAP1B MAP2 MAP3K5 MAP4 MAP4K5 MAST2 MAST4 MASTL MATN2 MBP MCM8 MCM9 MCTP2 MDC1 MDN1 MEI1 METRNL MFSD6L MGA MICAL2 MIS18BP1 MKX MLKL MOCS2 MORC1 MPDZ MROH2B MROH8 MROH9 MST1R MSX1 MTERF2 MTMR6 MTTP MTUS1 MUC12 MUC5AC MUCL3 MUSK MUTYH MYBBP1A MYBPC2 MYCBPAP MYH4 MYH8 MYO15A MYO18B MYO1H MYO3A MYO3B MYO7A MYO9B MYOF MYOM2 NAV2 NCAPD3 NCF2 NCR3 NDNF NECTIN1 NEDD4 NEK11 NHLRC3 NIBAN1 NID2 NIN NINL NLRC3 NLRC5 NLRP1 NLRP13 NLRP14 NLRX1 NME8 NNT NOD2 NOTCH3 NPAT NPNT NPVF NRDE2 NRP2 NRXN1 NSD1 NUCB1 NUDT17 NUMA1 NUP205 NUP214 NUP42 NUTM1 NVL NXPE4 NYAP2 ODR4 OGFOD3 OLFML1 OLFML2B OPRM1 OR10G3 OR10K1 OR10S1 OR12D2 OR13C4 OR1J1 OR1J2 OR2AK2 OR4C15 OR4C16 OR4D6 OR4F6 OR52A1 OR52E8 OR5AR1 OR5D14 OR5T2 OR6J1 OR8J1 OR8K3 OSBP2 OXNAD1 P2RX3 P2RX7 PALD1 PALM2AKAP2 PALM3 PARD3 PARD6A PARP12 PCARE PCCA PCDH15 PCDH18 PCDHB1 PCDHB15 PCK2 PCLO PCM1 PCNX2 PCNX3 PCSK1 PDCD11 PDE9A PDIA2 PDZD2 PFAS PHF21A PIGZ PIK3C2A PIK3C2G PIKFYVE PKD1L1 PKDREJ PKHD1L1 PKN1 PLA2R1 PLB1 PLCB3 PLCG2 PLCH1 PLD1 PLEKHA4 PLEKHA5 PLEKHG1 PLEKHH2 PLXDC1 PMF1 PMFBP1 PMS1 PMVK PNPLA5 POFUT3 POLN POLQ POMT1 POSTN PPP1R15B PPP1R3B PPP2R3A PRAMEF12 PRC1 PRDM2 PRKD1 PRKD3 PRLR PRPS1L1 PRR14L PRRC2A PRRC2B PRUNE2 PSD3 PSMB8 PSRC1 PTCRA PTGR3 PTHLH PTK7 PTPN13 PTPRB PTPRC PTPRH PTPRT PTPRZ1 PXDNL PYGL QRFPR QRICH2 RABEP1 RAD51AP2 RASGRP3 RASGRP4 RASSF4 RBL2 RBM19 RBM6 REV3L RFTN2 RFX1 RGS12 RGS3 RIMS1 RIN2 RIPOR2 RMP64 RNASE10 RNASE13 RNF212 RNF39 RNH1 ROBO3 ROBO4 ROS1 RP1L1 RPGRIP1L RPP38 RRP15 RSPH3 RSPH4A RTTN RYR1 RYR3 SACK1B SAMD15 SAMD9 SAMD9L SANBR SAXO1 SAXO4 SCD5 SCEL SCIN SCML4 SCN10A SCN11A SCRN1 SCUBE3 SDK2 SEC14L3 SETD4 SFI1 SFSWAP SH2D7 SH3PXD2B SH3TC2 SHCBP1L SHOC1 SIPA1L1 SIPA1L2 SIPA1L3 SLC14A1 SLC14A2 SLC15A1 SLC22A1 SLC22A8 SLC24A4 SLC26A5 SLC27A4 SLC29A1 SLC2A7 SLC34A1 SLC35A5 SLC35B1 SLC35D3 SLC36A4 SLC39A12 SLC39A2 SLC4A5 SLC6A2 SLC6A5 SLC7A2 SLC8A3 SLC9C1 SLCO2B1 SLCO4A1 SLFN12L SLX4IP SMC1B SMCHD1 SMIM11 SMPD1 SNAPC3 SNTG2 SOCS7 SORL1 SOS2 SPAG17 SPATA13 SPATA6L SPG11 SPINK5 SPINT4 SPMIP2 SPMIP9 SPOCD1 SPTA1 SPTB SRCAP SRRM2 ST3GAL6 STAB1 STAMBPL1 STARD13 STK36 STON2 STRIP2 SULT6B1 SYDE2 SYNGR1 SYNGR4 SYNM SYPL2 SYTL2 TACC2 TAF1A TANC1 TAP1 TARBP1 TAS1R1 TAS2R60 TAS2R9 TASOR2 TBC1D32 TBC1D9B TBP TBXAS1 TCF7L1 TCHH TCN2 TCOF1 TCP11 TDRD12 TDRD6 TDRD9 TDRKH TECPR2 TENT5C TEP1 TESK2 TEX15 TG TGIF1 TGM1 TGM3 TGM4 THBS3 THNSL1 THNSL2 THOC5 THSD7A THSD7B TIMD4 TIMELESS TIPE3 TJP2 TLR10 TLR4 TM6SF1 TMC3 TMC5 TMCO4 TMEM109 TMEM123 TMEM131 TMEM176B TMEM59L TMEM67 TMEM79 TMX4 TNN TNRC6A TNS1 TOM1L2 TP53BP2 TPSG1 TRANK1 TRAP1 TRIM15 TRIM40 TRIM41 TRIM5 TRIM66 TRMO TRMT44 TROAP TRPM1 TRPM8 TRPV1 TRUB1 TSC22D1 TSHR TSKU TSPEAR TSPOAP1 TTC29 TTF1 TTF2 TTYH2 TUBGCP6 TULP2 TXNDC16 UBQLNL UBR1 UFSP2 UGGT2 UGT2A1 UMODL1 UNC5C USP2 USP31 USP35 USP40 USP54 UTP20 VPS13D VPS41 VSIG2 VWC2 WDFY4 WDR27 WDR31 WDR35 WDR81 WFS1 WNK1 WNT3A WRN WWOX XDH XIRP1 XIRP2 XRRA1 XYLB YIPF5 YLPM1 YTHDC2 YY1AP1 ZBED5 ZBTB40 ZC3H3 ZDBF2 ZFAND2B ZFC3H1 ZFHX3 ZFYVE16 ZG16 ZGRF1 ZHX2 ZIM2 ZNF175 ZNF180 ZNF217 ZNF292 ZNF335 ZNF358 ZNF423 ZNF527 ZNF534 ZNF536 ZNF568 ZNF597 ZNF683 ZNF687 ZNF71 ZNF724 ZNF778 ZNF780A ZNF785 ZNF804A ZNF804B ZNF823 ZNF844 ZRANB3 ZSWIM1

Column: NIHMS777799-supplement-18.xlsx-Sheet1-gene
Caption: the predicted impact of the coding variant on protein function (Supplementary Tables 3 and **4**)
Genes (38): ABLIM3 ARHGEF10 ATP10D BTD C8B CCL27 COL4A3 CXCR1 DAGLB DLX6 ELP1 GAS2L2 HEATR1 HERC1 IFT54 ITPR2 KALRN KCNH3 LMNTD2 MAP4 MAST2 MYO3A NLRC5 NOD2 NPAT PHF21A PLB1 PRKD3 SAMD9 SYNGR1 TAP1 TRAP1 TRIM15 TRIM40 TRIM66 USP35 ZNF527 ZNF687
